Paper: PMC11041027
Source: Rummagene, which extracts columns of genes from supplementary tables. Genes are given as human symbols even where the study used another organism, and not in the table's order.

Column: main.nxml-Table_2-mRNA_id
Genes (10): CBX5, HIPK2, MAT2A, NFIB, RC3H1, RORA, SAMD8, SRSF1, TBL1XR1, ZBTB34
